Paper: PMC11040904
Gene lists read by software from the paper's tables and supplementary files (Rummagene). Names were converted to human gene symbols, whatever the organism studied; row order is not kept.

Column: 40164_2024_Article_515.nxml-Table_1-Regulator
Genes (39): PDIA5, ZDHHC9, ISG15, ARF6, MIB2, USP20, GLT1D1, UCHL1, USP9X, FASN, SLC35C1, USP51, SEC61G, PPT1, USP8, MDM2, HUWE1, SETD7, ZDHHC5, FBXO38, OTUB1, LRRK2, FBXW7, B3GNT3, USP2, SPOP, USP18, B4GALT1, GFPT1, RNF125, DCAF1, STUB1, EGF, USP22, ZDHHC3, COPS5, ING4, TRIM28, USP7
